Source: Rummagene, which extracts columns of genes from supplementary tables. Genes are given as human symbols even where the study used another organism, and not in the table's order.

Genes (136): AATF ABCB9 ACTR5 AGR2 ALAS1 AMACR AMH ANKRD34B ANPEP APC APOC1 ARHGEF25 AURKA B2M B4GALNT4 BRAF BTG2 CACNA1D CADPS CAMK2N2 CAMKK2 CASKIN1 CCDC88B CDC20 CDC37L1 CDKN3 CKAP2L CLIC2 CLU COL10A1 COL9A2 CP DLX1 DNAH5 DPP4 ECI2 EIF2D EN2 FDPS GABARAPL2 GAPDH GCNT1 GJB1 GOLM1 GSTP1 H1-2 H1-4 HMBS HOXC4 HOXC6 HPN HPRT1 IFT57 IGFBP3 IGFBP7 IMPDH2 ISX ITGBL1 ITPR1 KLK2 KLK4 LBH MAK MAPK8IP2 MCM7 MCTP1 MDK MED4 MEMO1 MEX3A MFSD2A MGAT5B MME MMP11 MMP25 MMP26 MNX1 MSMB MXI1 MYOF NAALADL2 NKAIN1 NLRP3 OGT PALM3 PCSK6 PDLIM5 PLPP1 PPFIA2 PPP1R12B PSTPIP1 PTGS2 PTN PTPRC RAB17 RIOK3 RNF157 RPL18A RPLP2 RPS10 RPS11 SACM1L SEC61A1 SFRP2 SFRP4 SIRT1 SLC12A1 SLC43A1 SMIM1 SNCA SPINK1 SPON2 SRSF3 SSTR1 ST6GALNAC1 STEAP2 STEAP4 STOM SULF2 SULT1A1 SYNM TBP TERF2IP TERT TFDP1 TIMP4 TMCC2 TMEM45B TMEM47 TMEM86A TRPM4 TWIST1 UPK2 VAX2 VPS13A ZNF577
Column: PROS-80-547-s001.docx-0-ExoMeth
Caption: Supporting information  Click here for additional data file

Paper: PMC7383590
